Paper: PMC4479524
Gene lists read by software from the paper's tables and supplementary files (Rummagene). Names were converted to human gene symbols, whatever the organism studied; row order is not kept.

Column: acn30002-0636.nxml--Gene
Caption: were included in the analyses. Of these, 399 (54%) were from the ROS and 34**1**  Associations between CpGs or index SNPs and NP burden and AD diagnosisCR1BIN1CD2APEPHA1CLUMS4A6AMS4A4APICALMABCA7APOECD33
Genes (11): MS4A6A, MS4A4A, CD2AP, CD33, EPHA1, CR1, APOE, ABCA7, PICALM, CLU, BIN1
